Paper: PMC8277860
Source: Rummagene, which extracts columns of genes from supplementary tables. Genes are given as human symbols even where the study used another organism, and not in the table's order.

Column: 41598_2021_Article_93937.nxml--Unnamed_0
Genes (7): CDK4, EGFR, MDM2, PDGFRA, PDGFRB, PTEN, TERT
